Gene lists read by software from the paper's tables and supplementary files (Rummagene). Names were converted to human gene symbols, whatever the organism studied; row order is not kept.

Genes (430): ABCA12, ABCA4, ABCB5, ABCC2, ACLY, ACVRL1, ADA, ADAMTS1, ADAMTS5, ADH5, ADK, ADORA1, AHR, AKT3, ALDH1L1, ALDH1L2, ALOX15B, ALOX5, ALPL, AMHR2, AMPD2, ANPEP, APAF1, APH1A, APP, AR, ARAF, ASIC5, ATG4B, ATP1B2, ATP2B3, ATP2C1, ATP4B, AURKB, AXIN2, BACE2, BCL2L2, BCL2L2-PABPN1, BCR, BIRC2, BIRC3, BMP1, BMP4, BRD2, C1S, CA1, CA10, CA11, CA14, CA4, CACNA1E, CACNA2D2, CACNA2D4, CALCR, CASP3, CCNA1, CCND2, CCNE1, CCNH, CCNT1, CDC25B, CDC42, CDC7, CDK15, CDK6, CDK8, CES2, CES3, CES5A, CFTR, CHADL, CHRFAM7A, CHRM3, CHRM5, CHRNA4, CHRND, CISD1, CLCN2, CMA1, CNGA3, CNGA4, CNGB3, COQ8A, COQ8B, CPB2, CPN1, CSK, CSNK1D, CSNK1E, CTNNB1, CTSA, CTSF, CTSS, CTSZ, CYP11B2, DBH, DCK, DCPS, DHFR2, DLK1, DNAJA1, DNPEP, DPP6, DPP7, DUT, DYRK1B, EHMT1, EIF2AK2, EIF4A1, EIF4E, EIF4H, ELAVL1, ELOVL3, ENC1, ENGASE, EPAS1, EPHB2, EPHB6, ERBB2, ERCC5, ERG, F10, F2RL2, FAAH, FAAH2, FABP1, FARS2, FEN1, FES, FGFR3, FKBP14, FKBP7, FNTA, FNTB, G6PD, GABBR2, GABRB2, GAK, GAPDH, GFER, GGPS1, GLA, GLUL, GPR150, GPR152, GPR55, GRIN1, GSTA1, GUCY1A2, GUCY1B1, GZMB, HASPIN, HCN1, HCN4, HDAC10, HIPK4, HPD, HPGD, HPGDS, HPRT1, HRAS, HSD11B1, HSD17B1, HSD17B2, HSD17B3, HSP90AB1, HSPA1A, HTR3D, HTR5A, IDE, IDO1, ILK, IMPA2, IMPDH2, IRAK2, ITGA2, ITGA2B, ITPR2, KALRN, KAT2B, KBTBD11, KBTBD7, KCNC3, KCNH4, KCNH5, KCNK10, KCNK15, KCNK18, KCNK9, KCNN1, KCNQ3, KCNS3, KCNT2, KDM2A, KDM4C, KHDRBS1, KIF11, KLF5, KLHL22, KLHL32, KLHL5, KLHL6, LACTB, LARS1, LGR4, LIPJ, LMNA, LRG1, LRIG3, LRRC51, LRRC55, LRRK1, LRRN3, MAN1B1, MAN2B1, MAOB, MAP2K1, MAP2K7, MAP3K14, MAP4K2, MAPK15, MAPK3, MAPK4, MAPK7, MAPT, MARK4, MAST4, MBNL1, MCOLN1, ME1, METAP2, MGAM, MITF, MLX, MMP9, MOS, MTAP, MYT1, NCOA3, NCOR2, NEK3, NGFR, NISCH, NLGN1, NLK, NPC1L1, NPR2, NR0B2, NR1D1, NR1H2, NR1I2, NR2E1, NR2F1, NT5E, NTRK1, NTRK2, OGA, OPN3, OR1C1, OXSR1, P2RX1, P2RX7, PAK3, PAMR1, PARP1, PARP4, PCK1, PDCD4, PDE3A, PDE6C, PDE6D, PDE7B, PDE9A, PDK1, PGD, PHKG2, PIK3R1, PIN1, PINK1, PIP4K2C, PIP5K1A, PKD2L2, PKLR, PKN2, PLA2G6, PLAA, PLCG2, PLD2, PLK1, PNP, POLA1, POLD1, POLE, PORCN, PPME1, PPP1CA, PPP3CA, PPP5C, PRKACA, PRKCD, PRKCI, PRKD3, PROZ, PRPF4, PSEN2, PSKH2, PSMB1, PSMD14, PTGER4, PTGES, PTGIR, PTGS1, PTK2B, PTK6, PTP4A1, PTPN11, PTPN13, PTPRF, PTPRS, PXDNL, RAB9A, RAPGEF4, RARB, RB1, RCE1, RET, RGR, RGS12, RGS4, RPS6KA3, RPS6KA4, RTN4RL1, RXFP1, RYK, S1PR4, SAE1, SBK1, SBK2, SCARB1, SCN11A, SCN4A, SCNN1A, SCNN1D, SCNN1G, SCYL2, SELP, SERPINC1, SERPINE1, SF3B3, SHH, SLC10A1, SLC12A4, SLC12A7, SLC16A1, SLC18A3, SLC22A16, SLC22A7, SLC27A1, SLC29A2, SLC29A3, SLC47A2, SLC5A7, SLC5A9, SLC6A11, SLC6A15, SLC6A16, SLC6A7, SLC6A9, SLC9A3, SLCO1B1, SLITRK4, SMAD3, SNRK, SOAT1, SOAT2, SPHK1, SRD5A1, STK10, STK16, STK17A, STK3, STK35, STKLD1, SYK, TAB1, TDP1, TEK, TESK1, TESK2, TIE1, TKT, TLR10, TLR4, TLR8, TNK2, TNNI3K, TPBG, TPCN2, TPH1, TRIB3, TRPA1, TRPC3, TRPC7, TRPM6, TRPM8, TRPV1, TRPV4, TSPO, TTL, TTN, TUBB6, TUBE1, TUBG1, TXK, TXN, TYRP1, UBE2N, UCHL3, UGCG, UHMK1, ULK1, VCAM1, VRK2, WDR5, WEE2, WNK2, WNT3, XIAP, XPNPEP2, YWHAG
Column: pnas.2505710122.sd01.xlsx-Sci_Trans_Identifiers-BLAST_results_of_drug_targets_identified_in_Finan_el_al_2020_Sci_Trans_Med_DOI_10_1126_scitranslmed_aag1166_against_the_S_mansoni_proteome

Genes (55): ALG14, ATG4B, ATP6AP1, ATP6V0E2, ATP6V1E1, ATP6V1H, CDC7, CNOT8, CTDP1, CTSF, DHX32, DNPEP, DPM1, DYNC1LI1, EEF2, ERCC1, FAHD2B, FTMT, GNAT2, KIF24, KLC4, MAP2K1, MBTPS2, NAA16, NAA20, NEK3, OGT, PGD, PGM2, PKN2, PLD2, RAB38, RAB40B, RAB4A, RAB5B, RHOD, RHOH, RPAP2, SBK2, SEC11A, SLU7, SPCS2, SRPRA, STK35, TRIP13, TRNT1, TRUB1, UBE2H, UBE2M, UBE2N, USP22, USP8, ZDHHC4, ZDHHC7, ZNFX1
Column: pnas.2505710122.sd02.xlsx-Sman_Druggable_Genome_RNAi_Hits-Unnamed_2

Genes (7): EEF2, RAB38, RAB40B, RAB4A, RAB5B, RHOD, RHOH
Column: pnas.2505710122.sd02.xlsx-GTPase-Human_Origin

Genes (6): TRIP13, UBE2H, UBE2M, UBE2N, USP22, USP8
Column: pnas.2505710122.sd02.xlsx-Ubiquitin_-_Proteasome-Human_Origin

Genes (7): ALG14, DPM1, NAA16, NAA20, OGT, ZDHHC4, ZDHHC7
Column: pnas.2505710122.sd02.xlsx-Transferase-Human_Origin

Genes (7): CDC7, CTDP1, MAP2K1, NEK3, PKN2, SBK2, STK35
Column: pnas.2505710122.sd02.xlsx-Kinases_and_Phosphatases-Human_Origin

Genes (8): CNOT8, DHX32, ERCC1, RPAP2, SLU7, TRNT1, TRUB1, ZNFX1
Column: pnas.2505710122.sd02.xlsx-DNA_and_RNA_Regulation-Human_Origin

Genes (6): ATG4B, CTSF, DNPEP, MBTPS2, SEC11A, SPCS2
Column: pnas.2505710122.sd02.xlsx-Proteases_and_Peptidases-Human_Origin

Genes (7): FAHD2B, FTMT, GNAT2, PGD, PGM2, PLD2, SRPRA
Column: pnas.2505710122.sd02.xlsx-Other-Human_Origin

Genes (213): ACSL3, ACVR2A, ALDOA, ALG11, ALG14, AP1B1, AP2A2, AQP7, ARF5, ATG4B, ATMIN, ATP2A2, ATP2A3, ATP2B1, ATP2B4, ATP6AP1, ATP6V0B, ATP6V0D1, ATP6V0E2, ATP6V1A, ATP6V1B2, ATP6V1E1, ATP6V1H, ATP8B1, CACNB3, CBX4, CC2D1A, CCDC12, CD2BP2, CDC7, CDK10, CDK11B, CDK14, CFDP1, CHD6, CHMP1A, CIAPIN1, CIRSR, CLK2, CLK4, CNOT8, COG1, COPG2, CPSF7, CSE1L, CTDP1, CTSF, DDRGK1, DDX39A, DHX16, DHX32, DHX38, DHX8, DMAP1, DNM1, DNPEP, DPM1, DSPP, DYNC1LI1, EEF2, EIF4A1, EIF4G3, ENDOG, EP300, ERCC1, ERCC3, FAHD2B, FTMT, GANAB, GARS1, GID8, GMPPB, GNA13, GNAT2, GOSR1, GSPT1, GTF2E2, GTF2F1, HARS1, HDAC1, HMGCR, HSP90AB1, HSPA2, HSPA5, ING3, IST1, ISY1-RAB43, KAT5, KDM1A, KIF24, KIF5B, KIN, KLC4, KPNA3, LUC7L3, MAP2K1, MAP3K14, MAT2A, MBTPS2, MED7, MTREX, MUC2, MUC3A, MYO1A, NAA16, NAA20, NARS1, NEK3, NPC1, NUDC, NUS1, OGT, PCSK2, PDCD10, PGD, PGM2, PI4KA, PIK3R4, PIP4P2, PISD, PKN2, PLA2G15, PLCB4, PLD2, PPHLN1, PPP1CB, PPP2CB, PPP2R1B, PRKCA, PRP4K, PSMA1, PSMA2, PSMA3, PSMA4, PSMA5, PSMA6, PSMB2, PSMB3, PSMB4, PSMB6, PSMC2, PSMC3, PSMD1, PSMD13, RAB10, RAB11A, RAB18, RAB38, RAB40B, RAB4A, RAB5B, RAB7A, RAN, RBM41, RBSN, RHOA, RHOD, RHOH, RPAP2, RUVBL2, SACM1L, SAP30BP, SBK2, SEC11A, SEC61A1, SENP7, SETD1B, SF3A2, SLU7, SMARCAD1, SMARCC2, SNF8, SNRNP200, SNRPA1, SPCS2, SPCS3, SRPRA, STK25, STK35, SUDS3, SUPT16H, TAF10, TAF2, TIMM23B, TMEM208, TOP1, TRIP13, TRNT1, TRRAP, TRUB1, TTC14, UAP1L1, UBE2H, UBE2M, UBE2N, ULK2, USP22, USP8, VCP, VMA22, VPS25, VPS28, VPS36, VPS4B, VPS72, WBP11, ZDHHC4, ZDHHC7, ZMYM5, ZNF207, ZNF830, ZNF839, ZNFX1
Column: pnas.2505710122.sd03.xlsx-Preliminary_Scoring-Unnamed_2

Genes (146): ACSL3, ACVR2A, ALDOA, ALG11, AP1B1, AP2A2, ARF5, ATMIN, ATP2A3, ATP2B1, ATP6V0B, ATP6V0D1, ATP6V1A, ATP6V1B2, ATP8B1, CACNB3, CBX4, CC2D1A, CCDC12, CD2BP2, CDK10, CDK11B, CFDP1, CHD6, CHMP1A, CIAPIN1, CLK2, CLK4, CNOT8, COG1, COPG2, DDRGK1, DDX39A, DHX16, DHX8, DMAP1, DNM1, DSPP, DYNC1LI1, EEF2, EIF4G3, ENDOG, GANAB, GMPPB, GNA13, GOSR1, GSPT1, GTF2E2, GTF2F1, HARS1, HDAC1, HMGCR, HSP90AB1, HSPA2, ING3, IST1, ISY1, KIF24, KIF5B, KIN, KPNA3, LUC7L3, MAT2A, MED7, MUC2, MUC3A, MYO1A, NARS1, NPC1, NUDC, PCSK2, PDCD10, PGD, PI4KA, PISD, PKN2, PLA2G15, PLCB4, PPHLN1, PPP1CB, PPP2CB, PPP2R1B, PRKCA, PRP4K, PSMA1, PSMA2, PSMA3, PSMA4, PSMA5, PSMA6, PSMB2, PSMB3, PSMB4, PSMB6, PSMC2, PSMC3, PSMD1, PSMD13, RAB10, RAB18, RAB4A, RAB7A, RAN, RBM41, RHOA, RHOH, RUVBL2, SACM1L, SAP30BP, SEC61A1, SENP7, SETD1B, SF3A2, SMARCAD1, SNF8, SNRNP200, SNRPA1, SPCS3, SRA1, SRPRA, STK25, SUDS3, SUPT16H, TAF10, TAF2, TIMM23B, TMEM208, TOP1, TRNT1, TRRAP, TTC14, UAP1L1, ULK2, USP22, VMA22, VPS25, VPS28, VPS36, VPS4B, VPS72, WBP11, ZMYM5, ZNF207, ZNF830, ZNF839, ZNFX1
Column: pnas.2505710122.sd03.xlsx-Preliminary_Scoring-Unnamed_3

Genes (58): ALDOA, AP1B1, AP2A2, AQP7, ATG4B, ATP2A3, ATP6V0E2, ATP8B1, CDC7, CDK10, CDK11B, CDK14, CHD6, CLK2, CLK4, CTSF, DDX39A, DHX38, EEF2, EP300, ERCC1, GARS1, GNAT2, HDAC1, HMGCR, HSP90AB1, HSPA5, IST1, KAT5, KDM1A, MAP3K14, MAT2A, MYO1A, OGT, PCSK2, PGD, PI4KA, PKN2, PLA2G15, PLD2, PPP2CB, PRKCA, RAB38, RAB5B, RAB7A, RUVBL2, SEC11A, SEC61A1, SENP7, SETD1B, STK25, STK35, TRIP13, ULK2, USP8, VCP, VPS4B, ZDHHC4
Column: pnas.2505710122.sd03.xlsx-Parasite_Selectivity_Scoring-Human_Origin

Genes (32): ALDOA, AP1B1, AP2A2, ATP2A3, ATP8B1, CDK10, CDK11B, CHD6, CLK2, CLK4, DDX39A, HDAC1, HMGCR, HSP90AB1, IST1, MAT2A, MYO1A, PCSK2, PGD, PI4KA, PKN2, PLA2G15, PPP2CB, PRKCA, RAB7A, RUVBL2, SEC61A1, SENP7, SETD1B, STK25, ULK2, VPS4B
Column: pnas.2505710122.sd03.xlsx-Parasite_Selectivity_Scoring-Human_Protein

Genes (17): ALDOA, ATG4B, CDC7, CDK14, GARS1, KAT5, MAP3K14, MAT2A, OGT, PCSK2, PLA2G15, PLD2, SEC61A1, TRIP13, ULK2, USP8, VPS4B
Column: pnas.2505710122.sd05.xlsx-Prioritized-Unnamed_2

Paper: PMC12415213
